Paper: PMC7990548
Gene lists read by software from the paper's tables and supplementary files (Rummagene). Names were converted to human gene symbols, whatever the organism studied; row order is not kept.

Column: OMCL2021-6699326.nxml--Gene
Caption: compared with the control group (log2 | fold change | ≥1.5, P < 0.05, **Table 2**)  Validation of mRNA expression genes in the PI3K-AKT signaling pathway using qRT-PCR on the same sample set of the microarray studyITGA2FGF1COL2A1BCL2L11MYCIL7R
Genes (6): FGF1 IL7R MYC ITGA2 BCL2L11 COL2A1
